Paper: PMC8803168
Gene lists read by software from the paper's tables and supplementary files (Rummagene). Names were converted to human gene symbols, whatever the organism studied; row order is not kept.

Column: pcbi.1009722.s011.xlsx-SS_SNPs-Unnamed_2
Caption: the splice-donor or acceptor sites of 4 elncRNAs with at least one predicted cis-target (**S2 Table**)  Single nucleotide polymorphisms (SNPs) at multi-exonic elncRNA splice sites and their respective targets, as well as SNPs jointly associated to both elncRNA and target expression levels.SNPs are denoted in the format snp_chr_position.(XLSX)  Click here for additional data file
Genes (14): CA9 GPR42 SPAG8 HINT2 FFAR2 TESK1 CD22 DMKN TMEM8B MAG MYLK4 CCDC107 IRF2 NPR2

Column: pcbi.1009722.s011.xlsx-elncRNA_targets-Unnamed_2
Genes (342): IGFBP4 BMF TADA2B HPCAL1 ZDHHC20 WBP2NL USF2 DHX8 SLC30A7 RIPK1 ZNF322 PGAM2 ADGRL1 ODF1 SAXO6 NECAP1 SEC23B CLPTM1L TBC1D14 RYBP GBA2 FZD5 TPD52 MIA2 PCF11 C1orf50 WDR19 UBE2N MRFAP1L1 B3GNT7 ATP5MJ GATD3 SSR3 GCK RC3H1 SLC35E3 RRM2B SULF2 GNG11 VSIG10L SERPINB6 BET1 HINT2 LGALSL PPIA MED6 SLC38A1 NBN DBNL TMED4 EBF1 TCF12 IRF2BPL LATS2 RRM2 NUDCD3 TNFRSF13B RFC1 TLN1 S1PR1 PKN1 TET3 RARRES2 SMDT1 TULP4 DPH5 PRCP WIPF1 PELI1 TMEM8B KATNAL1 SNAI1 CCNYL1 NFAM1 TRAPPC6B ACP4 ATP6V1C1 HMGB1 PNN ACTG2 ARHGEF39 LAX1 TESK1 AGRN ACSL1 DNMT3L NPC1L1 DDIAS MYLK4 SLC38A2 PLEKHM3 SIK1 OGDH BHLHE22 SERPINB9 ZFP62 FFAR1 CENPU CALCOCO1 MDM2 ZNF175 SIGLEC14 DMKN DUSP3 H2AZ2 ZC3H12C SVBP EFCAB10 ARMC9 CCM2 GAPDHS STAMBP C19orf84 OSGIN2 SKA3 GJD3 ADGRE5 SEC23A AEBP1 POLR2K TMEM60 KLK2 IKZF2 SPAG1 ARL4D COA8 FLCN MSMP HTR2B TMEM156 MRPS28 REPIN1 YKT6 FAM90A1 ANKRD42 CA9 SLC1A4 TOP2A CDC42 FTO SLFN13 GPR42 MRFAP1 CLNK PTCH1 ANKRD46 RB1 SHQ1 ZNF691 GRPEL1 BLOC1S4 TIPARP SIT1 HEY1 PHETA2 PIK3R5 CIPC ZBTB37 VPS54 NUCLEOLIN CCDC107 PPP1R13B CHI3L1 SERPINB1 LRRC4B SMUG1 NUDT4 TTC9 MGAT1 POLD2 RGP1 PFKL MKLN1 FBXO33 NOL10 COPS3 IRF2 FFAR2 TBC1D22B POLR3F GMDS DDX56 PSMD1 GIPC1 GEMIN2 GPR176 KLB CCDC90B TCF20 TERT PEDS1 ETV4 CAMK2B BUB1B SLC2A1 NAGA DGUOK LRP8 SLFN12L CHIT1 DTX4 BAG5 ETFB CYP2D6 KLK4 FBXO43 MAG MPEG1 MRPL57 SPAG8 SIGLEC6 H2BC11 PREX1 MPRIP AZIN1 CD22 ZMIZ2 H6PD CREB1 RBBP9 CLEC4A PERM1 CLDND2 METTL21A CD72 NACAD DTD1 HES4 MAP3K9 TNS4 BTG2 PWP2 LRRC61 CRLF3 PLCB2 FOXC1 SOX9 ITM2B RSBN1L SAMSN1 KLF13 CASP3 KIAA0232 EIF2AK4 CMTR1 CCNL1 RGS9 KLC1 FASTKD4 TNFAIP3 ZFYVE21 NPR2 AIRE EEA1 ERMAP DDX39A RNF19A ABT1 RCBTB2 NUP107 PUS7 FAM114A1 NQO2 ACTR3C USPL1 KLK1 ASPDH MICU2 SERINC2 DZANK1 GPR155 NKG7 CFAP184 KLHL5 KLF10 SCRN3 HOXC4 MYO1G UBR5 HOXC6 ZBTB14 TNIK ADORA1 CYP7B1 NDUFA6 ASF1B XRCC3 SBSN GPR157 UBE2V1 LEKR1 SIGLEC10 MDGA1 MYBPH BTG1 GNGT1 PLD6 LSR SERTAD2 CACNA1E PLEKHG7 ALOX5AP TFPI2 RAB30 SAP18 SPSB1 IRX6 SRP14 RNF8 MFSD6L CCDC167 NT5M SRPK2 SLC25A33 RIPK2 JUN PCNX1 RNF114 LPAR6 TPM2 LPCAT1 WRNIP1 AFTPH ATP2B4 ICOSLG EXTL2 SLFN11 SEPTIN3 TMEM181 SUCLG2 OTUD7A SLC2A5 SLFN12 FSIP1 ZNF775 PPFIA4 GNA13 NDC1 RAP1B KMT2E ISG15 DARS2
